Gene lists read by software from the paper's tables and supplementary files (Rummagene). Names were converted to human gene symbols, whatever the organism studied; row order is not kept.

Genes (8): MMP1, MMP7, IGFBP1, PRL, LEF1, MMP9, ZEB1, MMP2
Column: 10020_2025_1218_MOESM1_ESM.docx-4-Gene

Paper: PMC12036249
